Gene lists read by software from the paper's tables and supplementary files (Rummagene). Names were converted to human gene symbols, whatever the organism studied; row order is not kept.

Genes (7): C2, C3, C4A, C5, C6, C7, C9
Column: sensors-25-06860.nxml-Table_6-Sensor_Number

Paper: PMC12656007
